Paper: PMC11514369
Source: Rummagene, which extracts columns of genes from supplementary tables. Genes are given as human symbols even where the study used another organism, and not in the table's order.

Column: WJCO-15-1520.nxml-Table_1-Target
Genes (6): AURKA, CD276, CDK6, CLDN6, GPC3, MET
